Paper: PMC10265870
Gene lists read by software from the paper's tables and supplementary files (Rummagene). Names were converted to human gene symbols, whatever the organism studied; row order is not kept.

Column: 13072_2023_497_MOESM2_ESM.xls-AEL_top100mutated_genes-Unnamed_0
Caption: considered as germline variants as they are not somatically acquired (Additional file 8: Fig. S**2**)  Additional file 2: Table S1. Top 100 mutated genes in the AEL cohort
Genes (100): ABL1 ABL2 ACVR2A AFDN AFF1 AFF3 ARHGAP35 ARHGAP5 ARHGEF12 ARID1A ARID2 ASXL1 ASXL2 ATP2B3 ATR ATRX BAZ1A BCL11A BCL11B BCL9 BCLAF1 BCOR BCORL1 BCR BMP5 BRAF CACNA1D CBL CHD4 CIC CNTNAP2 CREBBP CSMD3 CTNNA2 CTNND2 DDR2 DDX3X DICER1 DNM2 EP300 ERBB3 ERBB4 ETV6 EZH2 FBXO11 FGFR1 FIP1L1 FKBP9 FOXO3 GNAQ GRIN2A HSP90AA1 IRF4 IRS4 KAT6B KIAA1549 KMT2A KMT2D LCP1 MACC1 MAP2K4 MED12 MLH1 MN1 MYB MYC NCOR1 NCOR2 NIN NOTCH1 NOTCH2 PBRM1 PDE4DIP PDGFRA POLQ PRCC PRDM16 PRDM2 RAD21 RAF1 RBM10 RGPD3 ROBO2 RSPO3 SETD2 SKI SOX2 SPEN TCF12 TET2 TFE3 TGFBR2 THRAP3 TPR TRIM33 TSC1 USP6 USP9X XPC ZNRF3

Column: 13072_2023_497_MOESM4_ESM.xls-Top_100_mutated_genes_in_HMCL-Unnamed_0
Caption: families such as MUC genes, see above using the filtering options (frequency less than **4**)  Additional file 4: Table S3. Top 100 mutated genes in HMCL
Genes (99): AFDN AFF3 AKAP9 ANK1 ARHGEF10L ARID1A ARID1B ASXL1 ATM BCL9L BIRC6 BRD3 BRD4 CCND1 CDK12 CEP89 CIC CNBD1 CNOT3 COL1A1 CREB3L1 CREB3L2 CREBBP CSMD3 CYLD DCTN1 EGFR ELL ERBB3 ETV5 FANCD2 FAT1 FAT3 FAT4 FGFR4 FLT4 FNBP1 FUS GNAS GRIN2A HEY1 HOXC13 IGF2BP2 IRS4 KAT6B KIAA1549 KIF5B KMT2D KRAS LRP1B MAF MAML2 MAP3K1 MN1 MNX1 MRTFA MSH6 MUC16 MYO5A NACA NCOA2 NCOR1 NRAS NRG1 NUP214 NUP98 PABPC1 PAX3 PER1 PMS1 POLG PRDM1 PRDM2 PTCH1 PTEN PTPRB PTPRD RECQL4 RET RNF213 ROBO2 RUNX1 SETD1B SIRPA SMC1A SPEN STAT3 SUFU TENT5C TNC TP53 TRIP11 TRRAP TSC2 USP6 WNK2 ZFHX3 ZNF384 ZNF521
